Paper: PMC7684978
Source: Rummagene, which extracts columns of genes from supplementary tables. Genes are given as human symbols even where the study used another organism, and not in the table's order.

Column: 12891_2020_Article_3803.nxml--Gene
Caption: reverse transcription conditions were as follows: 25 °C for 5 min, 50 °C for **1**  Primer sequenceMMP9OCNOPGRANKLGAPDH
Genes (5): GAPDH, BGLAP, MMP9, TNFSF11, TNFRSF11B
